Paper: PMC9728472 (part 3 of 3)
Source: Rummagene, which extracts columns of genes from supplementary tables. Genes are given as human symbols even where the study used another organism, and not in the table's order.

Column: KONI_A_2148850_SM2499.xlsx-Suppl_Table_4-Unnamed_96
Caption: Supplemental Material  Click here for additional data file
Genes (27): RELT HRAS TLR2 PRKCZ ACTB NME7 AP1S2 PIK3R2 PLCB2 SRC BAIAP2 MAPK8 NDUFA8 ESAM ELOB GNAI3 PIK3CA CDKN2B KIR2DS4 PSD4 MAPK8IP3 GABRG3 RAC2 CHAD SOS1 ADCY8 AQR

Column: KONI_A_2148850_SM2499.xlsx-Suppl_Table_4-Unnamed_97
Caption: Supplemental Material  Click here for additional data file
Genes (26): HLA-DMB CD48 PRPF4 IRF5 ADCY9 PIK3CB AK3 ROCK2 AP1M1 MAP3K6 CDKN2C DVL2 WWP1 FSHB SAE1 TSC1 CRK GABRP UQCR11 IQGAP2 IL10RB LEP PRDM4 GRM5 PAK4 CTNNA2

Column: KONI_A_2148850_SM2499.xlsx-Suppl_Table_4-Unnamed_98
Caption: Supplemental Material  Click here for additional data file
Genes (26): GABRR1 ADCY6 UBA2 RAP1A IL19 CXCL12 ADCY8 RAC3 NCKAP1 CASP3 PARD6G LHB LSM3 EPOR MAPKAPK2 GRB2 FZR1 HLA-DMA LAPTM4B KIR2DS3 PIK3CG HLA-C NDUFA6 PIK3CD POLR1H ITGA4

Column: KONI_A_2148850_SM2499.xlsx-Suppl_Table_4-Unnamed_99
Caption: Supplemental Material  Click here for additional data file
Genes (25): LTA NAPSA SF3B4 IL11 ITGA3 FZD3 CXCR4 AK7 CCR10 GABRB3 BCL10 TJAP1 PIK3R3 IFNGR2 HLA-A MAP3K12 VAV3 RYR1 SMC3 PPP1CC GSK3B IL6 PLA2G2C RHOBTB2 NDUFV3

Column: KONI_A_2148850_SM2499.xlsx-Suppl_Table_4-Unnamed_100
Caption: Supplemental Material  Click here for additional data file
Genes (25): HEXB PPP1CA SPTAN1 PSEN1 IL17A LAT FGFR3 CUL5 ADORA1 DKK1 F11R IL4 ANAPC13 ATP6V1E2 ADCY7 PIK3R1 ITGA2B PPIH ATF4 HLA-B IL3RA GNB1 ABI2 PLCB1 RAP1B

Column: KONI_A_2148850_SM2499.xlsx-Suppl_Table_4-Unnamed_101
Caption: Supplemental Material  Click here for additional data file
Genes (25): ITGA7 NTF4 IRF7 PCNA ADCY5 AP3S1 ADCY9 KIR2DL4 PPP2R2A PRKCI CXXC4 SLU7 PPP1CB IL3 FGFR1 MT-ND4 KEAP1 GABRB2 F2 IL18 PDCD1 CRKL FYN CALML6 CLDN14

Column: KONI_A_2148850_SM2499.xlsx-Suppl_Table_4-Unnamed_102
Caption: Supplemental Material  Click here for additional data file
Genes (24): ITGA5 F2R PIK3CA PLCD1 ADORA2A IL5 TNFRSF9 TTK PIK3R2 DVL1 EP300 CLDN19 ULBP1 CTNNB1 XCR1 MT-ND4L MAPK3 IRAK2 GMPS SUMF1 BUD31 RASA1 SYVN1 CXCR2

Column: KONI_A_2148850_SM2499.xlsx-Suppl_Table_4-Unnamed_103
Caption: Supplemental Material  Click here for additional data file
Genes (23): FOS PHF5A PTK2B KIR2DS1 NTF3 ARHGEF6 FOSL1 MCOLN1 CLDN9 FGF14 GABRB1 PKLR PPP2R2B PKMYT1 IL2RG OSM COL5A1 ADCY10 PRKN MT-ND2 SH3GL3 PTPRF PRKCB

Column: KONI_A_2148850_SM2499.xlsx-Suppl_Table_4-Unnamed_104
Caption: Supplemental Material  Click here for additional data file
Genes (23): INSR CDC42 FPR3 PIK3CG ADCY7 RRAS ITGA9 COX6B2 CLDN15 POLR3K IRAK1 SKP2 SRSF10 IL2RB ULBP2 CUL1 MSN AP1S1 COL4A6 RPS6KA2 CDK2 GDF5 CXCR1

Column: KONI_A_2148850_SM2499.xlsx-Suppl_Table_4-Unnamed_105
Caption: Supplemental Material  Click here for additional data file
Genes (23): CD226 VAV3 HEXA TSG101 ITGAL WNT10A PDGFRB PIK3CB IL15RA CLDN11 CBLB SRSF6 FPR2 RAP1A PLCB2 SOS1 RPS6KA3 PRKCA POLR1B CDC26 PIAS2 PPA1 KIR2DL2

Column: KONI_A_2148850_SM2499.xlsx-Suppl_Table_4-Unnamed_106
Caption: Supplemental Material  Click here for additional data file
Genes (23): NPC1 SOS2 PIK3CD WNT4 COL2A1 IL15 PIK3R3 FGF17 MT-ND3 PIK3R1 E2F5 PLCB3 RPS6 HLA-A PPP2CB PNP FPR1 CUL7 ITGAM SNRPA CD99 KIR2DL3 OSM

Column: KONI_A_2148850_SM2499.xlsx-Suppl_Table_4-Unnamed_107
Caption: Supplemental Material  Click here for additional data file
Genes (23): ADORA2B RRM2B COL3A1 SLC17A5 RAP1B ERBB4 CXCL13 CBL CUL1 COX4I2 NCF1 PLCB4 FGF16 ADCY8 SMAD3 PPP1R3D ITGAD PPP2CA PIK3R2 RBM8A TNFRSF10A CLDN22 CDK4

Column: KONI_A_2148850_SM2499.xlsx-Suppl_Table_4-Unnamed_108
Caption: Supplemental Material  Click here for additional data file
Genes (23): FGF10 IFNG PPP2R1A LTB ITGAE SRSF7 MT-ND1 CNTNAP2 IL15RA HSPA1L MAPK1 CHP1 HTR4 CTNNA3 CXCL10 PDE1A COL4A1 TNNC2 WEE1 IRAK3 SCARB2 TCF7 FBXW7

Column: KONI_A_2148850_SM2499.xlsx-Suppl_Table_4-Unnamed_109
Caption: Supplemental Material  Click here for additional data file
Genes (22): ATP5MG PLCB1 CUL2 IFNGR1 SMAD4 CLDN7 TNFRSF25 HRAS TP53 MPZ HYAL1 RYR2 IFNGR2 HSPA1B NOX3 E2F4 GRB2 SNRPA1 PARVB PAK4 HTR5A POLR2J2

Column: KONI_A_2148850_SM2499.xlsx-Suppl_Table_4-Unnamed_110
Caption: Supplemental Material  Click here for additional data file
Genes (22): MPZL1 ERBB3 E2F3 ITGA4 CUL3 MYL12B FGF11 CLN5 RAC1 ATP6V0E1 TNFRSF10D IL15 HPRT1 HNRNPM COL4A2 ADCY9 RAPGEF4 MAPK8 PIK3CA HTR6 RYR3 LTBR

Column: KONI_A_2148850_SM2499.xlsx-Suppl_Table_4-Unnamed_111
Caption: Supplemental Material  Click here for additional data file
Genes (22): TP53 BRAF GART HTR7 ITGA3 SYK PCK2 HSPA2 FGF12 NDUFA11 CYBA CTSA ADCY6 IFNG SNRPB IL22RA1 PPP2R1B UBE3B GRM1 PIK3CB TCF7L2 PTPRC

Column: KONI_A_2148850_SM2499.xlsx-Suppl_Table_4-Unnamed_112
Caption: Supplemental Material  Click here for additional data file
Genes (22): COL4A4 TPP1 MRAS NECTIN3 RAB11FIP4 NDUFB10 PCK1 FGF13 PIK3CD PAPSS1 ITGA2B CUL4A HTR2A IFNGR1 PPID CD40LG IFNB1 PIK3CG E2F2 TRA2B SMAD2 CHUK

Column: KONI_A_2148850_SM2499.xlsx-Suppl_Table_4-Unnamed_113
Caption: Supplemental Material  Click here for additional data file
Genes (22): WNT1 APC2 PHKG1 CUL4B MICB NDUFS8 ORC1 CLTA CLDN4 SNRPB2 ITGA8 GAB1 GALR3 SH3GL1 IFNB1 CD40 RAF1 PAPSS2 VAV1 GSK3B PLA2G1B VAV3

Column: KONI_A_2148850_SM2499.xlsx-Suppl_Table_4-Unnamed_114
Caption: Supplemental Material  Click here for additional data file
Genes (21): ARAF EXOC4 PUF60 HTR1F CLTB EPS15 RPS6KA1 MAPK8 ORC2 ITGA7 PHKG2 CBLB CYBB NCAM2 ANAPC2 PDPK1 IFNAR1 FASLG NT5M NDUFC1 PRKCB

Column: KONI_A_2148850_SM2499.xlsx-Suppl_Table_4-Unnamed_115
Caption: Supplemental Material  Click here for additional data file
Genes (22): ITGB3 CLN3 NCAM1 NDUFC2 PIK3R1 SHC2 MAPKAPK3 FANCL ITGA5 GHR SRSF5 TNFRSF10B CCNE2 ADCY7 PRKCG CLDN3 CBL EP300 ADCY4 DNM1L IFNAR2 HTR2C

Column: KONI_A_2148850_SM2499.xlsx-Suppl_Table_4-Unnamed_116
Caption: Supplemental Material  Click here for additional data file
Genes (22): IL21 OPRL1 IKBKG CXCL1 NDUFS1 PDE1A WNT7A CD58 MYH14 ITGB4 IL18RAP CDK6 CLTC EIF4E1B ATF4 PIK3R2 ANAPC4 IMPDH1 SNRNP70 IFNAR1 RAB3B HSPA1A

Column: KONI_A_2148850_SM2499.xlsx-Suppl_Table_4-Unnamed_117
Caption: Supplemental Material  Click here for additional data file
Genes (21): SHC1 TFRC FBP2 GIPR GSK3B NEGR1 SMURF2 PCBP1 CXCL9 IRS1 NDUFV2 TNFRSF10C IL20RB ERBB4 PDGFRB ACTB ACP2 IMPDH2 VASP ORC4 HRAS

Column: KONI_A_2148850_SM2499.xlsx-Suppl_Table_4-Unnamed_118
Caption: Supplemental Material  Click here for additional data file
Genes (21): LIPE CLDN11 PPIL1 CACNG2 SH3GL2 NDUFB6 POLR3H CACNA1A CDC23 WNT7B HTR2B IL17RA IFNAR2 ITGB5 ZNF274 PLCB3 PIP4K2B CCNB2 TJP1 GAA IL2RA

Column: KONI_A_2148850_SM2499.xlsx-Suppl_Table_4-Unnamed_119
Caption: Supplemental Material  Click here for additional data file
Genes (21): SDC3 NTRK2 WASF2 SHC4 CDK7 MKNK2 CBLB GRIN1 GH1 FGF23 MICA OPRM1 IL22RA1 PLCB4 PSEN1 NDUFS4 POLR2J3 ACP5 SF3B6 SRC SMAP1

Column: KONI_A_2148850_SM2499.xlsx-Suppl_Table_4-Unnamed_120
Caption: Supplemental Material  Click here for additional data file
Genes (21): PTEN LIF NDUFB7 IL20RA CBL NAGA BRAF RAB11FIP2 SRSF4 GRIN2A ADCY5 WNT8A MAD2L2 CLDN7 PIK3R3 PIK3CG GALR2 ITGB6 EIF4E2 POLR1A CACNG3

Column: KONI_A_2148850_SM2499.xlsx-Suppl_Table_4-Unnamed_121
Caption: Supplemental Material  Click here for additional data file
Genes (21): IL2 FGFR2 DOCK1 MYH7B GH2 ORC5 NDUFV1 MKNK2 IRS4 NCR3 POLR3B NEDD4 NAGLU SRSF3 ERBB2 WNT8B SLC9A1 CXCR5 ARAF OPRD1 CLDN4

Column: KONI_A_2148850_SM2499.xlsx-Suppl_Table_4-Unnamed_122
Caption: Supplemental Material  Click here for additional data file
Genes (20): OPRK1 SNRPD1 DIAPH3 PTPRM IL6R CD244 HDAC1 NDUFB8 TRIM32 GUCY1B1 HCLS1 WNT2 ERBB3 LIFR CCL27 FGF18 ITGB7 TRIP10 KDR NTRK1

Column: KONI_A_2148850_SM2499.xlsx-Suppl_Table_4-Unnamed_123
Caption: Supplemental Material  Click here for additional data file
Genes (20): PPP1R3B GABRA5 PIK3R1 CDK4 FZR1 ITGAV IL18R1 CHRNA7 NDUFS6 STK4 PKLR PPP3CB WAS KIT PIK3R3 CLDN3 HDAC2 VAV1 THOC2 WNT3

Column: KONI_A_2148850_SM2499.xlsx-Suppl_Table_4-Unnamed_124
Caption: Supplemental Material  Click here for additional data file
Genes (20): PPP3CA GUCY2C PIK3R3 TNFSF4 PIK3R2 GABRA6 SNRPC ITGA6 CCNH NDUFB9 STK3 PREX1 CRLF2 TRIP12 AMOTL1 FGFR4 NOS3 WASF1 WNT5A ITGB1

Column: KONI_A_2148850_SM2499.xlsx-Suppl_Table_4-Unnamed_125
Caption: Supplemental Material  Click here for additional data file
Genes (20): TNFRSF4 IFNK RHOA PIK3CA UBE2F CCNB3 GIT2 AKT3 SOCS4 WNT6 NDUFS5 ITGB3 ENTPD4 MAPK8IP1 CNTN2 CLDN14 CALML6 PPIE AVPR2 CACNA1D

Column: KONI_A_2148850_SM2499.xlsx-Suppl_Table_4-Unnamed_126
Caption: Supplemental Material  Click here for additional data file
Genes (19): GRIN2C PIK3CB CXCR4 PIK3CA CD40LG MOS NDUFS2 VAV2 SRSF2 CX3CR1 CLDN9 PIKFYVE CTNNB1 DNM1 NTRK3 ANAPC13 SPRY2 PKM GABRA3

Column: KONI_A_2148850_SM2499.xlsx-Suppl_Table_4-Unnamed_127
Caption: Supplemental Material  Click here for additional data file
Genes (18): RAP1A PPP2R2C IL6ST SPP1 NDUFB4 PIK3CB ITGB4 FAS SRSF1 FGFR3 CACNA1E PPP2CB CXCR2 GUCY1A1 GABRA4 FBXO2 CCL3L3 CNTNAP1

Column: KONI_A_2148850_SM2499.xlsx-Suppl_Table_4-Unnamed_128
Caption: Supplemental Material  Click here for additional data file
Genes (16): ITGB5 GRIN2D CD40 PDGFRB LDLRAP1 GNG8 CTNNA3 MAPT SPRY1 GUK1 COL1A1 PIK3CD NDUFS3 PPP2CA HERC4 AVPR1A

Column: KONI_A_2148850_SM2499.xlsx-Suppl_Table_4-Unnamed_129
Caption: Supplemental Material  Click here for additional data file
Genes (16): CHRM5 GLG1 CXCR1 SHC2 DOCK1 PPP2R1A GUCY2F IL7 RAP1B RET EDA WWP2 NDUFB5 COL1A2 EPB41L2 GABRA1

Column: KONI_A_2148850_SM2499.xlsx-Suppl_Table_4-Unnamed_130
Caption: Supplemental Material  Click here for additional data file
Genes (17): CCR5 CCL28 AVPR1B TBL1X ITGB6 FASLG G6PC1 CYC1 PPP3CB TLN2 EPB41L1 UBE2C CXCL14 ADK CDH15 STAM2 CACNA1B

Column: KONI_A_2148850_SM2499.xlsx-Suppl_Table_4-Unnamed_131
Caption: Supplemental Material  Click here for additional data file
Genes (17): PRKCD COX11 PPP3CA EPB41 PIP5K1A PPP2R1B IL1A ITPA SREBF1 GHR GABRA2 NOS2 CLDN14 CDC26 PDGFC FYN PRKCZ

Column: KONI_A_2148850_SM2499.xlsx-Suppl_Table_4-Unnamed_132
Caption: Supplemental Material  Click here for additional data file
Genes (17): CACNA1H NLGN4X PARD3 PIK3CG IRS1 IFNL3 POLR1C COX15 ITGB7 HRH2 HCK CACNA1C ROCK2 VCL EDAR PSD3 HERC3

Column: KONI_A_2148850_SM2499.xlsx-Suppl_Table_4-Unnamed_133
Caption: Supplemental Material  Click here for additional data file
Genes (15): NOS1 VAV3 NKD1 PIK3CG CLDN9 ASAP3 IL24 PTGDR SHC3 PIP5K1B URAD IFNL1 CACNA1G BIRC6 CXCL8

Column: KONI_A_2148850_SM2499.xlsx-Suppl_Table_4-Unnamed_134
Caption: Supplemental Material  Click here for additional data file
Genes (14): GABBR1 CNTF FZD10 VEGFA HSPA6 SOCS4 MYLK2 ITGAV RAC2 CACNA1I IRS4 POLE4 ERCC8 PIK3R1

Column: KONI_A_2148850_SM2499.xlsx-Suppl_Table_4-Unnamed_135
Caption: Supplemental Material  Click here for additional data file
Genes (14): SH2D1A VEGFC ATF4 ITGB1 RRM1 CACNA1F ADRA1D CNTFR MID1 WASL RAB5C PIK3R1 FZD5 PIK3CA

Column: KONI_A_2148850_SM2499.xlsx-Suppl_Table_4-Unnamed_136
Caption: Supplemental Material  Click here for additional data file
Genes (12): NKD2 ADRA1B TAB1 RASGRP2 ITGAX TNFSF13B PIK3R2 CACNA1S PIK3CB DAB2 POLR3D ITGB8

Column: KONI_A_2148850_SM2499.xlsx-Suppl_Table_4-Unnamed_137
Caption: Supplemental Material  Click here for additional data file
Genes (13): MAP2K1 CHP1 CALML6 SMURF2 FOS PDGFC RRM2 ADRA1A ADCY4 PIM1 TCF7L1 VAV2 VEGFB

Column: KONI_A_2148850_SM2499.xlsx-Suppl_Table_4-Unnamed_138
Caption: Supplemental Material  Click here for additional data file
Genes (11): GHR IFNL2 RUVBL1 PXN NT5C3A HRAS ITGB2 TAOK2 VEGFA TNNC1 ADCY4

Column: KONI_A_2148850_SM2499.xlsx-Suppl_Table_4-Unnamed_139
Caption: Supplemental Material  Click here for additional data file
Genes (11): FSHB PDE8B CCR3 VEGFC PPARD PLCD4 FGF20 CHMP3 RPS6KA6 PAK5 PIK3CD

Column: KONI_A_2148850_SM2499.xlsx-Suppl_Table_4-Unnamed_140
Caption: Supplemental Material  Click here for additional data file
Genes (11): POLR3GL PPP3R2 VEGFB PFN4 LIF P2RX2 PPP3CB CCND1 VPS37A LPAR3 CCR4

Column: KONI_A_2148850_SM2499.xlsx-Suppl_Table_4-Unnamed_141
Caption: Supplemental Material  Click here for additional data file
Genes (11): TP53 GH1 PDGFA GNA12 NT5E CACNG8 CCR9 GHRHR CXCR6 ITPKA EGFR

Column: KONI_A_2148850_SM2499.xlsx-Suppl_Table_4-Unnamed_142
Caption: Supplemental Material  Click here for additional data file
Genes (11): CCR5 BCL2 PPP5C NPR2 PPP3CA PTAFR IL2RG NGFR PDGFC GH2 ADORA2A

Column: KONI_A_2148850_SM2499.xlsx-Suppl_Table_4-Unnamed_143
Caption: Supplemental Material  Click here for additional data file
Genes (11): PPP3CC GHSR NPR1 PRKCZ IL22RA2 VPS37B VCL PPP2R5A IFNW1 PDGFB ITPKB

Column: KONI_A_2148850_SM2499.xlsx-Suppl_Table_4-Unnamed_144
Caption: Supplemental Material  Click here for additional data file
Genes (11): CCR6 MLNR PPP2R5E CACNG6 PDGFRA PDGFA LIFR PDE10A EGFR GNA13 IL2RB

Column: KONI_A_2148850_SM2499.xlsx-Suppl_Table_4-Unnamed_145
Caption: Supplemental Material  Click here for additional data file
Genes (11): CHRM1 CCR7 PPP3R1 PPP2R5D LHB ENTPD6 CBLB ADORA2B ARHGAP5 TSLP ACVRL1

Column: KONI_A_2148850_SM2499.xlsx-Suppl_Table_4-Unnamed_146
Caption: Supplemental Material  Click here for additional data file
Genes (11): IL4 PPP2R5C PDGFB CBL FSHR CACNG7 ENTPD2 BCAR1 ITPR1 CHRM2 CCR8

Column: KONI_A_2148850_SM2499.xlsx-Suppl_Table_4-Unnamed_147
Caption: Supplemental Material  Click here for additional data file
Genes (11): GRB2 PPP2R5B LHCGR ITPR2 PAK1 CCL4L2 IL4R MAP2K4 ENTPD5 PSD CYFIP1

Column: KONI_A_2148850_SM2499.xlsx-Suppl_Table_4-Unnamed_148
Caption: Supplemental Material  Click here for additional data file
Genes (11): ATF2 GH1 HTR4 NEDD4 FZD2 ENTPD3 CHRM4 VEGFD SPRY3 ACVR2B MAPK3

Column: KONI_A_2148850_SM2499.xlsx-Suppl_Table_4-Unnamed_149
Caption: Supplemental Material  Click here for additional data file
Genes (11): NUDT5 PDGFRA CHRM3 GH2 CRK EGF IL5 PDGFRB CXCL16 SFRP5 SPHK2

Column: KONI_A_2148850_SM2499.xlsx-Suppl_Table_4-Unnamed_150
Caption: Supplemental Material  Click here for additional data file
Genes (11): ITGB8 PARD6G ADORA3 SFRP4 CRKL HTR5A JMJD7-PLA2G4B ENTPD1 ACVR2A RAC1 PIK3CG

Column: KONI_A_2148850_SM2499.xlsx-Suppl_Table_4-Unnamed_151
Caption: Supplemental Material  Click here for additional data file
Genes (11): SH3KBP1 ACVR1B GRIN3A SOCS7 MAP4K3 PFAS SOS1 CHP1 HTR6 CCND2 RDX

Column: KONI_A_2148850_SM2499.xlsx-Suppl_Table_4-Unnamed_152
Caption: Supplemental Material  Click here for additional data file
Genes (10): NT5C1B CDC42 IL5RA PXN ACVR1 HRH1 ARFGAP2 MAPK1 HTR7 PLA2G6

Column: KONI_A_2148850_SM2499.xlsx-Suppl_Table_4-Unnamed_153
Caption: Supplemental Material  Click here for additional data file
Genes (10): RAB5B PLA2G2E CYFIP2 GRIN3B HTR2A VEGFD PIK3R1 IKBKG ACTN2 APRT

Column: KONI_A_2148850_SM2499.xlsx-Suppl_Table_4-Unnamed_154
Caption: Supplemental Material  Click here for additional data file
Genes (10): CCND3 RAB4A TNFRSF13B HRAS PLA2G10 PRPS1L1 HTR2C PAK5 IL6 MAS1

Column: KONI_A_2148850_SM2499.xlsx-Suppl_Table_4-Unnamed_155
Caption: Supplemental Material  Click here for additional data file
Genes (10): PDGFA PPAT F2 MAP4K4 IL25 ACTN3 HTR2B EHD4 GSK3B PIK3R2

Column: KONI_A_2148850_SM2499.xlsx-Suppl_Table_4-Unnamed_156
Caption: Supplemental Material  Click here for additional data file
Genes (9): TNFSF15 NME7 P2RX6 RPS6KA5 CCR1 RAB5A SOS2 FGF22 F2R

Column: KONI_A_2148850_SM2499.xlsx-Suppl_Table_4-Unnamed_157
Caption: Supplemental Material  Click here for additional data file
Genes (9): BRAF PAK3 EPO AP2S1 SLC8A2 PDGFB NT5C GSK3A GCGR

Column: KONI_A_2148850_SM2499.xlsx-Suppl_Table_4-Unnamed_158
Caption: Supplemental Material  Click here for additional data file
Genes (9): IKBKB XCL2 EHD2 PRKCB AVPR1A IL9R PDGFRA CRHR2 ALLC

Column: KONI_A_2148850_SM2499.xlsx-Suppl_Table_4-Unnamed_159
Caption: Supplemental Material  Click here for additional data file
Genes (9): CXCL1 IL2RA POLR1H P2RY10 ITK RAF1 PLA2G4B AVPR1B TMSB4X

Column: KONI_A_2148850_SM2499.xlsx-Suppl_Table_4-Unnamed_160
Caption: Supplemental Material  Click here for additional data file
Genes (8): MAP3K11 PRKCA BCAR1 HRH2 GLRA2 EHD3 CCL1 TNF

Column: KONI_A_2148850_SM2499.xlsx-Suppl_Table_4-Unnamed_161
Caption: Supplemental Material  Click here for additional data file
Genes (8): ADRA1D PAK1 SHC1 CXCL13 AP2M1 CXCR5 OXTR CACNA2D2

Column: KONI_A_2148850_SM2499.xlsx-Suppl_Table_4-Unnamed_162
Caption: Supplemental Material  Click here for additional data file
Genes (8): IFNA5 GLRA1 SNF8 ADRA1B CRK GNG12 PAK2 IL1A

Column: KONI_A_2148850_SM2499.xlsx-Suppl_Table_4-Unnamed_163
Caption: Supplemental Material  Click here for additional data file
Genes (8): ROCK2 SRC ADRA1A PLA2G2F EZR MYL9 GLP1R IFNA4

Column: KONI_A_2148850_SM2499.xlsx-Suppl_Table_4-Unnamed_164
Caption: Supplemental Material  Click here for additional data file
Genes (8): IFNA2 CRKL GRPR VPS4B RHOA GLP2R RAP1A DAXX

Column: KONI_A_2148850_SM2499.xlsx-Suppl_Table_4-Unnamed_165
Caption: Supplemental Material  Click here for additional data file
Genes (8): CRHR1 AKT3 CDC42 STAM2 TNFRSF6B PRKCG CD38 PIK3R3

Column: KONI_A_2148850_SM2499.xlsx-Suppl_Table_4-Unnamed_166
Caption: Supplemental Material  Click here for additional data file
Genes (8): CHMP2A GPR50 PPP3CB RAP1B IFNA1 ACTN2 MYL11 GADD45G

Column: KONI_A_2148850_SM2499.xlsx-Suppl_Table_4-Unnamed_167
Caption: Supplemental Material  Click here for additional data file
Genes (8): PTAFR GIT1 ERBB2 FGF20 CXCR2 ACTN3 TIAM2 P2RX4

Column: KONI_A_2148850_SM2499.xlsx-Suppl_Table_4-Unnamed_168
Caption: Supplemental Material  Click here for additional data file
Genes (8): PF4 GRK6 CXCR1 RELB SOS2 P2RX5 PPP3CA RAC2

Column: KONI_A_2148850_SM2499.xlsx-Suppl_Table_4-Unnamed_169
Caption: Supplemental Material  Click here for additional data file
Genes (7): P2RX1 MAPKAPK5 IL9 PAK3 RAC3 CACNA1H RABEP1

Column: KONI_A_2148850_SM2499.xlsx-Suppl_Table_4-Unnamed_170
Caption: Supplemental Material  Click here for additional data file
Genes (8): CXCL2 MAPK12 GLRB CCL28 CACNA1G VPS45 RAF1 KDR

Column: KONI_A_2148850_SM2499.xlsx-Suppl_Table_4-Unnamed_171
Caption: Supplemental Material  Click here for additional data file
Genes (8): MYLK2 CXCL3 CACNA1I PAK2 P2RX3 RAB11FIP3 IL7R RELA

Column: KONI_A_2148850_SM2499.xlsx-Suppl_Table_4-Unnamed_172
Caption: Supplemental Material  Click here for additional data file
Genes (8): NPY4R MYL9 CYSLTR2 GNA12 PF4V1 CLTA PPP1CA CXCL8

Column: KONI_A_2148850_SM2499.xlsx-Suppl_Table_4-Unnamed_173
Caption: Supplemental Material  Click here for additional data file
Genes (8): CLTB RHOA MAPK3 HSPA8 IL12RB1 CCKAR LHCGR GRK6

Column: KONI_A_2148850_SM2499.xlsx-Suppl_Table_4-Unnamed_174
Caption: Supplemental Material  Click here for additional data file
Genes (7): IL12B ARHGAP35 TBXA2R BRS3 CLTC PIK3CA HSPB1

Column: KONI_A_2148850_SM2499.xlsx-Suppl_Table_4-Unnamed_175
Caption: Supplemental Material  Click here for additional data file
Genes (8): PTPRR F2RL1 PIK3CB MYLK3 CHMP4C RAC1 INS IL13

Column: KONI_A_2148850_SM2499.xlsx-Suppl_Table_4-Unnamed_176
Caption: Supplemental Material  Click here for additional data file
Genes (8): MYL11 LAMTOR3 CXCL9 GRK4 SOS1 IL12RB2 HRH1 TAAR1

Column: KONI_A_2148850_SM2499.xlsx-Suppl_Table_4-Unnamed_177
Caption: Supplemental Material  Click here for additional data file
Genes (8): GADD45A RAC2 MAPK1 IL11RA PARD3 CHP1 PIK3CD CCKBR

Column: KONI_A_2148850_SM2499.xlsx-Suppl_Table_4-Unnamed_178
Caption: Supplemental Material  Click here for additional data file
Genes (8): WASL NCF1 GRK5 MAPK8 IL12A CALML6 NGF MCHR2

Column: KONI_A_2148850_SM2499.xlsx-Suppl_Table_4-Unnamed_179
Caption: Supplemental Material  Click here for additional data file
Genes (7): DDIT3 EGFR ELMO1 F2RL2 ASAP1 CHRM5 KDR

Column: KONI_A_2148850_SM2499.xlsx-Suppl_Table_4-Unnamed_180
Caption: Supplemental Material  Click here for additional data file
Genes (7): NTRK1 GSK3B TNFRSF1B RAC3 SHC2 NTSR1 MAP3K14

Column: KONI_A_2148850_SM2499.xlsx-Suppl_Table_4-Unnamed_181
Caption: Supplemental Material  Click here for additional data file
Genes (7): EPN1 IFNA17 PPBP NMBR TNR MYLK2 TAOK1

Column: KONI_A_2148850_SM2499.xlsx-Suppl_Table_4-Unnamed_182
Caption: Supplemental Material  Click here for additional data file
Genes (6): SSH3 GRK4 TNFRSF1A TAAR9 PDGFA EGF

Column: KONI_A_2148850_SM2499.xlsx-Suppl_Table_4-Unnamed_183
Caption: Supplemental Material  Click here for additional data file
Genes (6): IFNA21 LAMA3 PARD3 FGF22 LPAR6 PPP1CA

Column: KONI_A_2148850_SM2499.xlsx-Suppl_Table_4-Unnamed_184
Caption: Supplemental Material  Click here for additional data file
Genes (6): GRK5 TNFRSF18 TNXB PDGFB P2RY4 MAPK3

Column: KONI_A_2148850_SM2499.xlsx-Suppl_Table_4-Unnamed_185
Caption: Supplemental Material  Click here for additional data file
Genes (6): NLK IFNA6 P2RY6 LAMA2 PIK3CG ARHGAP35

Column: KONI_A_2148850_SM2499.xlsx-Suppl_Table_4-Unnamed_186
Caption: Supplemental Material  Click here for additional data file
Genes (6): PDGFRA PIK3R1 S1PR1 INSRR ITGA6 CCR3

Column: KONI_A_2148850_SM2499.xlsx-Suppl_Table_4-Unnamed_187
Caption: Supplemental Material  Click here for additional data file
Genes (6): VAV3 ITGA2 PRKACA TNFRSF12A P2RY11 ARPC2

Column: KONI_A_2148850_SM2499.xlsx-Suppl_Table_4-Unnamed_188
Caption: Supplemental Material  Click here for additional data file
Genes (6): FGF19 SRC PRKACB IFNA7 LPAR1 LYN

Column: KONI_A_2148850_SM2499.xlsx-Suppl_Table_4-Unnamed_189
Caption: Supplemental Material  Click here for additional data file
Genes (6): S1PR3 PIK3R2 RAC1 PAK1 CCR4 ITGA1

Column: KONI_A_2148850_SM2499.xlsx-Suppl_Table_4-Unnamed_190
Caption: Supplemental Material  Click here for additional data file
Genes (5): RXFP2 IFNA8 PRKACG SOS1 PIK3CA

Column: KONI_A_2148850_SM2499.xlsx-Suppl_Table_4-Unnamed_191
Caption: Supplemental Material  Click here for additional data file
Genes (5): EDNRA CCR5 PIK3CB CRK MAPK1

Column: KONI_A_2148850_SM2499.xlsx-Suppl_Table_4-Unnamed_192
Caption: Supplemental Material  Click here for additional data file
Genes (5): PIK3CD CDC25B HTR1D GSN IFNA10

Column: KONI_A_2148850_SM2499.xlsx-Suppl_Table_4-Unnamed_193
Caption: Supplemental Material  Click here for additional data file
Genes (5): SHC2 EGFR CRKL CCR6 P2RY1

Column: KONI_A_2148850_SM2499.xlsx-Suppl_Table_4-Unnamed_194
Caption: Supplemental Material  Click here for additional data file
Genes (5): MAP3K13 HTR1B EGF IFNA13 COL6A6

Column: KONI_A_2148850_SM2499.xlsx-Suppl_Table_4-Unnamed_195
Caption: Supplemental Material  Click here for additional data file
Genes (5): CCR7 SSH1 MYLK3 PLA2G2D P2RX7

Column: KONI_A_2148850_SM2499.xlsx-Suppl_Table_4-Unnamed_196
Caption: Supplemental Material  Click here for additional data file
Genes (5): FYN HTR1E IFNA14 NCKAP1L CDC42

Column: KONI_A_2148850_SM2499.xlsx-Suppl_Table_4-Unnamed_197
Caption: Supplemental Material  Click here for additional data file
Genes (5): CCR8 PIK3CG RRAS RASGRP1 CTSG

Column: KONI_A_2148850_SM2499.xlsx-Suppl_Table_4-Unnamed_198
Caption: Supplemental Material  Click here for additional data file
Genes (5): P2RY2 IFNA16 PIK3R1 CACNA2D1 ARAF

Column: KONI_A_2148850_SM2499.xlsx-Suppl_Table_4-Unnamed_199
Caption: Supplemental Material  Click here for additional data file
Genes (5): CACNB1 PIK3R2 HTR1A IL26 GNG12

Column: KONI_A_2148850_SM2499.xlsx-Suppl_Table_6-Supplementary_Table_6_List_of_genes_used_for_naivety_or_innateness_score_calculation
Caption: Supplemental Material  Click here for additional data file
Genes (9): LEF1 CD27 CCR7 MYC IL7R CD8B SELL PECAM1 CD28

Column: KONI_A_2148850_SM2499.xlsx-Suppl_Table_6-Unnamed_1
Caption: Supplemental Material  Click here for additional data file
Genes (19): ID2 KIR2DL4 NCR3 PRF1 KLRD1 TYROBP GNLY NCR1 XCL1 XCL2 LYN HOPX KLRC3 TBX21 ZBTB16 TNFSF14 FCER1G GZMB KLRC2

Column: KONI_A_2148850_SM2499.xlsx-Suppl_Table_8-Supplementary_Table_8_Differentially_expressed_genes_disclosed_by_microarray_and_matched_to_NK_cell-related_genes_based_on_PangLao_DB_database
Caption: Supplemental Material  Click here for additional data file
Genes (77): CD244 CD8A CD27 NKG7 GZMH CST7 TGFB1 TXK KLRK1 NCR3 ITGAM KLRG1 CD7 CCL5 CD247 IL2RG CCL3 CXCR4 CD3G IL2RB DUSP2 TBX21 KLRB1 CD69 KLRC1 S100A4 STYK1 CHSY1 ITGA2 CD33 CD2 CSF2 KLRF1 XCL2 PCDH15 ADAMTS14 IFNG GZMB AHR SIGLEC7 LAIR2 LAT DOCK2 GZMK ITGAX DOK2 KLRC2 SPON2 DPP4 SEMA6D KLRD1 SLAMF7 LILRB1 CLEC2D CTSW KIR3DL1 HOPX GZMA SAMD3 ZBTB16 FCGR3A SERPINB9 SLAMF6 FGFBP2 CCL4 SH2D2A NCR1 GNLY IL18R1 FHL2 CMA1 PRF1 KIT HMBOX1 GZMM KIR2DL1 XCL1

Column: KONI_A_2148850_SM2499.xlsx-Suppl_Table_9-Supplementary_Table_9_Differentially_expressed_genes_disclosed_by_microarray_and_matched_to_T_cell-related_genes_based_on_PangLao_DB_database
Caption: Supplemental Material  Click here for additional data file
Genes (46): ITK GZMA CCL20 CCR7 LAT IFNG CD247 CXCR4 LCK CTSW DUSP2 CLEC2D LEF1 IL7R CD2 CCL5 LTB CD7 TCF7 CD3G CD52 TXK CD81 IL18R1 CCL4L2 BATF3 PYHIN1 CD6 S100A4 SKAP1 CXCR6 IL32 GZMK BRAF CD3D TNFRSF4 CD3E ICOS CD69 THY1 CD4 CD163L1 MYB TRAF1 CD8A JUNB

Column: KONI_A_2148850_SM2499.xlsx-Suppl_Table_11-Unnamed_7
Caption: Supplemental Material  Click here for additional data file
Genes (212): PHB1 CLSPN ITGAX TNFAIP3 CORO1B PARP9 TPI1 H1-4 LDHA ID2 TOP2A XCL2 PTTG1 KRT86 SERF2 TUBA1B TYROBP EEF1G RPL36 MCM6 NOP53 FTL STMN1 MT-ND6 RPL39 JAML SLBP MT-CO2 MYADM S100A11 ALOX5AP CENPF ARL6IP1 NDUFS7 GZMA JUND FURIN SELL LTA PCLAF GAPDH MCM7 IER3 GNLY RPLP0 ATP5F1E GSTP1 TXNIP ATAD2 MDH2 RPL36A AK4 IRF1 LTB MT-ATP8 CA6 RIPOR2 CDC20 KLF6 MT-ND5 ZNF683 PRDX1 SH3BGRL3 NCAM1 GPX4 DCXR MCM4 FAM111B CD74 MT-CO3 DUSP1 CCND2 LIF PFN1 MT-CYB ATAD5 CD8B KPNA2 IGFBP2 H2AC12 NKG7 HLA-DRB1 IVNS1ABP IL7R S100B CCR7 TYMS BTG2 KLRB1 FCGR3A H4C3 FOS CXCR6 SRGN TNFRSF18 TAP1 GINS2 COX6C SRP14 MIF GPR155 MT-ATP6 RPLP2 RAB11FIP1 SLAMF7 GZMH MT-ND1 TMA7 DLGAP5 GPI FCER1G PNRC1 KNL1 JUN MT-ND2 NOSIP CCL3 UBE2C ZNF292 C21orf58 HLA-DPA1 RPL10 HMGB2 CCT7 MKI67 H1-2 KLF2 H2AC20 RPL18A MT-ND3 KIF14 RPLP1 MSH6 P4HA1 HLA-DQA1 HOPX ASPM RRM2 GBP1 RPL37A MCM5 ZFP36L1 H1-3 ARLN HMMR CST7 CD69 NDUFA3 RPS8 TSC22D3 STAT1 TUBB4B GBP5 RPL13 LRRN3 CENPE SMC4 PRF1 NASP CCL4L2 CCL5 TUBB RPL22 TNFSF10 ELOB TCF7 CTSW BRCA1 MT-CO1 H1-5 FKBP11 PPP1R15A KRT7 ISG20 KRT81 FOSB ENO1 TIGIT XCL1 LGALS1 HLA-DRA ANXA1 GZMB PKM CCL4 PGK1 MT-ND4L EGLN3 UBE2S PLEK CKS2 CCNB1 PCNA LAIR2 HELLS OST4 KLRD1 GBP4 FTH1 RPS26 MCM3 MAZ CEP55 MT-ND4 NUSAP1 BNIP3L DUT CCR6 ITGA1 RPS11 TPX2 BNIP3
